Paper: PMC11686021
Gene lists read by software from the paper's tables and supplementary files (Rummagene). Names were converted to human gene symbols, whatever the organism studied; row order is not kept.

Column: bioinform_v5i1e65506_app2.docx-0-Gene_ID
Genes (17): ADCY1 ADCY6 CACNA1D CALML5 GNG12 GNG13 GNG5 GNGT1 GRIN2B GUCY1A2 KCNJ3 MAOA NRAS PTGS2 RASD1 TPH1 TRPC1
